Paper: PMC11547819
Gene lists read by software from the paper's tables and supplementary files (Rummagene). Names were converted to human gene symbols, whatever the organism studied; row order is not kept.

Column: molecules-29-05013.nxml-Table_2-Bacterial_Isolates_1
Genes (5): RPS16 RPS15 RPS18 RPS17 RPS13
